Paper: PMC4161863
Source: Rummagene, which extracts columns of genes from supplementary tables. Genes are given as human symbols even where the study used another organism, and not in the table's order.

Column: 12885_2014_Article_4814.pdf-3-Gene_symbol
Genes (34): ADCY6, CCL19, CCND2, CCR6, CD3G, CDK6, CSF2RB, E2F1, E2F2, ESPL1, FAS, FLT3, GZMB, ICAM1, ICOS, IL2RG, IL6R, IL7R, ITK, JAK2, KLRC1, KLRK1, LCK, MALT1, PRKCB, PRKX, PTPRC, PTTG2, PXN, SMC1A, TGFB2, TNFRSF11B, VEGFA, XCL1

Column: 12885_2014_Article_4814.pdf-4-CDK6
Genes (12): CDK6, E2F1, E2F2, ICOS, IL2RG, IL7R, LCK, PRKCB, PTPRC, RXRA, TGFB2, VEGFA
